Paper: PMC9842033
Source: Rummagene, which extracts columns of genes from supplementary tables. Genes are given as human symbols even where the study used another organism, and not in the table's order.

Column: BTM2-8-e10363-s001.xlsx-Table_S5-Table_S5_List_of_primer_sequences_and_antibodies
Caption: of 50 combinations derived from an orthogonal array composite design (OACD) was performed (Table **S1**)  Table S1 QPOP combination design using orthogonal array composite design consisting of 50 combinations for six modulators at three dosages (−1, 0, 1). Table S2. Concentrations of sorafenib and cabozantinib used for QPOP in Bel7402, HCCLM3 and SNU387 at 3 dosages (−1, 0 1). IC15 and IC30 values are used for QPOP if the IC50 value is lower than Cmax. Else, 5% and 10% Cmax values are used for QPOP. IC50 values are represented as means ± SD (n = 3). Table S3. Parameter estimates and significance of QPOP analyses on Bel7402, HCCLM3 and SNU398. Statistical analyses were performed using sum of squares F‐test (*p < 0.05; **p < 0.01; ***p < 0.001). Table S4. Top‐ranked two‐modulator combinations for MYC Hi Bel7402 and HCCLM3 when normalized to MYC Lo SNU387. Overall rankings are in parentheses. Table S5. List of primer sequences and antibodies  Click here for additional data file
Genes (14): AURKA, BRD4, CDK1, CDK9, CHEK1, CYP1A2, CYP2E1, GAPDH, LECT2, MAX, MCL1, MXD1, MYC, RGN
